Paper: PMC11150407 (part 22 of 37)
Gene lists read by software from the paper's tables and supplementary files (Rummagene). Names were converted to human gene symbols, whatever the organism studied; row order is not kept.

Column: 41467_2024_48953_MOESM6_ESM.xlsx-Table_S3-5-Unnamed_17
Genes (722): ABCA5, ABCD2, ABI1, ACAT1, ACAT2, ACLY, ACO1, ACOT1, ACOX1, ACP3, ACTA1, ACVR2A, ADA, ADCY1, ADCY2, ADCY3, ADCY4, ADCY5, ADCY6, ADCY7, ADCY8, ADCY9, ADH1A, ADH1C, ADORA1, ADPRM, ADRA2A, AGRN, AGTR1, AGTR2, AKAP8, AKT1, AKT1S1, AKT2, AKT3, ALB, ALDH18A1, ALDH1B1, ALDH2, ALDOA, ALG10, ALG12, ALPL, AMPH, ANAPC11, ANAPC7, AP2A1, AP2A2, AP2M1, APC, APEX1, AQP7, ARAF, ARF1, ARHGEF6, ARPC1B, ARTN, ASAH1, ASB8, ASIP, ATF1, ATF2, ATF3, ATF6B, ATG4A, ATM, ATP1B1, ATP4A, ATP6V1A, B4GALT4, B4GALT5, BAX, BBC3, BCAR1, BCAT1, BCL2, BCL2L1, BCOR, BDP1, BID, BLK, BLOC1S3, BLVRA, BMP6, BRIP1, BTK, C3AR1, C4BPB, C8B, C9, CA2, CA5A, CAB39L, CACNA1D, CALD1, CALM1, CALM2, CALM3, CALML5, CALML6, CAMK1, CAMK2B, CAMK2G, CAPN11, CAPNS2, CASP3, CASP9, CCL5, CCND3, CCNE1, CCNG1, CCNH, CCR5, CD28, CD3G, CD4, CD69, CD80, CDA, CDC20, CDK1, CDK2, CDK4, CDK5, CDK6, CDK8, CENPF, CENPO, CEP43, CH25H, CHD9, CHDH, CHP2, CHRM3, CHRNA2, CHST11, CHSY3, CLDN18, CLDN8, CLPS, CLTA, CLTC, CNGB3, CNOT3, CNTN1, COL1A1, COL1A2, COL3A1, COL4A4, COL4A5, COL5A1, COL9A1, COL9A2, COPS6, CPS1, CPT2, CREB1, CRK, CRTC2, CRY2, CSF2, CSF2RB, CSK, CTNNB1, CTRB1, CTSG, CTSK, CTTN, CXCL1, CXCL12, CXCL8, CYBB, CYCS, CYP11B1, CYP1A1, CYP1A2, CYP2C8, CYP2E1, CYP2U1, CYP3A5, CYP7A1, CYSLTR2, DAGLB, DCP1A, DCP2, DCX, DEF6, DEFB135, DGKD, DKC1, DKK1, DLG4, DLL1, DNA2, DNAJA1, DNAJC5, DNAJC6, DNAJC8, DOCK1, DOCK6, DPM3, DPYSL5, DRAP1, DRD2, DTX2, DVL2, E2F1, ECHDC2, EDIL3, EFNA3, EIF4A2, EIF4E, EIF4G3, EIF5A2, ELMO1, ELOA, ELOB, ENGASE, ENPP1, ENPP3, EPAS1, EPHA2, ERCC1, ERCC2, ERCC4, ERN1, F8, FABP1, FANCI, FAR2, FAS, FAU, FCGR2B, FGD1, FGF20, FGF4, FGFR1, FGFR4, FKBP4, FKBP9, FOSL1, FOXA2, FUT2, FXN, FZD10, GABRB2, GABRB3, GALNT12, GBP2, GCDH, GCHFR, GDNF, GGT1, GH2, GHR, GHSR, GJA10, GNA11, GNA12, GNAI2, GNAS, GNB1, GNG12, GNG4, GNG5, GNG7, GNGT1, GNGT2, GPD2, GPI, GRB2, GRIA3, GRIK5, GSK3B, GSTA1, GSTA3, GSTZ1, GUK1, H2AB1, H2AC20, H2AC4, H2AC7, H4C12, HADHA, HAGH, HAND1, HDAC1, HDAC4, HDC, HERPUD1, HIBCH, HIF1A, HLA-DOA, HLA-DQB1, HLA-DRA, HLA-DRB1, HLA-DRB3, HMGB2, HMOX1, HNF1A, HNRNPC, HRAS, HS6ST1, HS6ST3, HSP90B1, HSPA1A, IARS2, ICAM1, ID1, ID2, IDO1, IDS, IDUA, IFITM1, IFITM2, IFNA5, IFNA7, IFNG, IFNL2, IKBKG, IL1B, IL1RAP, IL2RA, IL2RB, IL2RG, IL3, IL4, IL5, IL5RA, IL6, IL6ST, IRAK1, IRF1, IRF3, IRF8, IRF9, ITGA10, ITGA11, ITGA8, ITGAD, ITGB3, ITGB3BP, ITGB6, ITPR1, ITPR2, ITPR3, JAK1, JAK3, KCND2, KCNG2, KCNQ5, KCNS1, KDELR2, KIF4A, KIF5B, KIF5C, KLC2, KLF13, KLK2, KPNB1, KRAS, LAPTM4B, LAT2, LCK, LDB1, LDHAL6B, LDLR, LEP, LIMS2, LIPA, LIPE, LMNB1, LPA, LPCAT4, LPIN2, LPIN3, LRP1, LSM11, LTF, MAD2L2, MAN1A1, MAN2A1, MAP1B, MAP2K7, MAP3K14, MAP4K4, MAPK1, MAPK10, MAPK11, MAPK12, MAPK13, MAPK14, MAPK3, MAPK8, MAPKAP1, MAPKAPK2, MAPKAPK3, MAPRE1, MAT1A, MCM3, MCM5, MCM7, MDM2, MED8, MET, MGP, MMP13, MMP23B, MNAT1, MPHOSPH6, MPO, MSH3, MTERF1, MTFMT, MTMR7, MTR, MUC15, MYL2, MYL3, NCAM1, NCAN, NCOR1, NCOR2, NCSTN, NDUFC2-KCTD14, NDUFS3, NECTIN3, NFE2L2, NFKBIA, NHEJ1, NHP2, NKX2-2, NLRP1, NME1, NR2C2AP, NR5A1, NRAS, NRG1, NRG4, NRP2, NT5C1B, NUP205, NUP35, NUP54, NUP93, NUP98, ODC1, OPHN1, OR13J1, OR2J3, P4HA2, P4HB, PABPC1, PABPN1, PAH, PAK1, PAK2, PAPSS2, PARD6A, PARD6G, PARK7, PARN, PCNA, PCNT, PDCD6, PDE11A, PDE1B, PDE3A, PDE3B, PDE7A, PDIA4, PDP1, PEBP1, PEX11A, PEX14, PFDN6, PFKFB3, PFKP, PFN3, PGK1, PGM3, PGR, PI4K2B, PIGG, PIGH, PIK3CA, PIK3CB, PIK3CG, PIK3R1, PIK3R2, PIK3R3, PIK3R5, PIN1, PIR, PLA2G10, PLAT, PLAU, PLBD1, PLCB1, PLCD1, PLCD3, PLCD4, PLCG1, PLCH2, PLXNA4, PLXNB1, PMP22, PNPLA2, POLD3, POLE2, POLR1D, POLR2A, POLR2E, POLR3B, POLR3E, POLR3G, POLR3H, POLR3K, PPCDC, PPP1CA, PPP1CB, PPP5C, PREX1, PRKACA, PRKACB, PRKACG, PRKAR1A, PRKAR1B, PRKAR2A, PRKAR2B, PRKCQ, PRKD1, PRKG1, PRKX, PROK1, PRSS2, PSEN1, PSMA2, PSMB10, PSMB11, PSMC1, PSMC5, PSMD10, PSMD13, PSMD14, PSMD8, PSMG4, PSPH, PTGER1, PTK2B, PTPN6, PTPRC, PVR, PXN, RAB5B, RAC1, RAD17, RAF1, RALA, RALB, RAN, RAPGEF1, RARA, RASGRF1, RB1, RBL2, RELA, RET, RFNG, RGMA, RGS14, RGS16, RGS17, RIMS1, RIPK1, RIPK2, RNMT, ROCK1, RPA4, RPL11, RPL26, RPL27, RPN1, RPS27A, RPS4Y1, RPS6KB1, RPS6KB2, RPSA, RPTOR, RUVBL1, S100A7, S1PR1, SAG, SCN9A, SCNN1B, SDC2, SDC4, SEC11C, SEC24D, SEH1L, SF3B4, SFPQ, SHC1, SHH, SIRT4, SKI, SLC1A7, SLC27A5, SLC29A2, SLC2A2, SLC39A5, SLC41A2, SLC44A1, SLC44A4, SLC5A2, SLC6A9, SLC7A8, SLC7A9, SLC8A3, SMAD1, SMARCA4, SMARCD3, SNRNP27, SNRPB, SNRPF, SOCS3, SOCS6, SOS1, SOS2, SP1, SPCS1, SPCS2, SPP1, SPTAN1, SQLE, SQSTM1, SRC, SRPRB, SRSF6, ST3GAL3, ST3GAL4, ST6GALNAC2, STAG1, STAM2, STAT6, STEAP3, STK11, STK26, STS, STX16, STX1A, STX2, STXBP1, SUCLA2, SULT1A4, TAB1, TAF9, TAS1R1, TAS2R9, TAT, TCF3, TCIRG1, TDG, TEK, TERF2IP, TFAM, TFF3, TGFA, TGFBR2, TKT, TLE5, TLN1, TLN2, TLR2, TLR4, TLR7, TLX3, TNF, TNFAIP3, TNFRSF25, TNFRSF9, TNRC6C, TOLLIP, TOP1, TP53, TPH2, TRADD, TRMT11, TSHB, TUBB1, TUBB6, UBA52, UBA7, UBB, UBE2V1, UGP2, UGT1A10, UGT1A4, UGT1A5, UGT2A3, UGT2B28, UGT2B7, UQCR10, UQCR11, USP15, UST, UTS2, VEGFA, VEGFB, VEGFD, VIM, VIP, VIPR2, VLDLR, VN1R1, VPS28, WNT8B, YES1, YWHAB, YWHAH, YWHAQ, ZNF155

Column: 41467_2024_48953_MOESM6_ESM.xlsx-Table_S3-5-Unnamed_18
Genes (731): ABCG2, ABCG5, ABI1, ABI2, ABL1, ACAT1, ACOT7, ACTB, ADAM17, ADCY1, ADCY2, ADCY3, ADCY5, ADCY6, ADCY7, ADCY9, ADH1C, ADRA1B, ADRA1D, ADSS1, AGRN, AGRP, AGTR1, AHCY, AHCYL1, AKAP7, AKAP9, AKT1, AKT1S1, AKT2, AKT3, ALB, ALDH2, ALDH9A1, ALDOA, ALG11, AMOTL1, ANAPC5, ANKRA2, ANKRD1, AP1G1, AP2A1, AP2A2, AP2M1, AP2S1, APBB1IP, APC, APEX1, APOB, AQP4, ARAF, ARF6, ARHGAP36, ARHGEF25, ARHGEF6, ARHGEF9, ARRB1, ARRB2, ARSD, ASB8, ASL, ATF2, ATF6B, ATM, ATP1A1, ATP6V1B1, ATP6V1D, ATP6V1G1, ATR, B4GALT6, BAX, BCAR1, BCAT1, BCL2, BCR, BDP1, BIRC2, BIRC5, BLOC1S4, BMP1, BMP5, BMP6, BRCA1, BUB3, C7, C8B, CA4, CA6, CAB39, CABIN1, CALM1, CALM2, CALM3, CALML3, CALR, CAMK2B, CAMK2G, CAPN13, CAPN7, CARM1, CASP1, CASP9, CBL, CBLB, CBS, CCL13, CCN2, CCNA2, CCNC, CCND1, CCND2, CCNT1, CCR5, CD2, CD247, CD28, CD33, CD3G, CD4, CD40LG, CD44, CD55, CD80, CD86, CDC23, CDC42, CDH2, CDK1, CDK2, CDK4, CDK5, CDKN1A, CENPP, CETN2, CETP, CHP1, CHRM3, CHRNB1, CHST12, CHSY1, CKLF, CKS1B, CLCNKB, CLDN1, CLDN19, CLDN3, CLTB, CLTC, CNOT4, CNTN2, COL1A1, COL22A1, COL3A1, COL4A1, COL4A4, COL4A5, COL5A2, CORIN, COX6A1, COX6A2, CPN1, CPS1, CPT2, CREB5, CRK, CSF1, CSF2, CSNK2B, CSPG5, CSTF2, CTDSPL, CTNNA1, CTNNB1, CTNND1, CTRC, CXCL12, CXCL8, CXCL9, CXCR4, CYCS, CYFIP2, CYP1A1, CYP20A1, CYP2C8, CYP2E1, CYP3A7, DDB1, DDIT4, DEFB134, DEGS2, DGKB, DGKE, DLD, DLL1, DLL3, DLST, DNAJA3, DNAJC5, DOCK1, DOK6, DPM1, DPYD, DRD3, E2F4, EBP, ECHDC3, ECSIT, EGFR, EHHADH, EHMT2, EI24, EIF2B5, EIF3E, EIF4A1, EIF4EBP1, EIF4G2, ELF1, ELK1, EP300, EPHA1, EPO, ERCC3, ERCC5, EXOC4, EXOC5, EXOSC1, EXOSC2, EXOSC8, EZR, F11R, F9, FADD, FANCD2, FANCL, FAR2, FAS, FASN, FAU, FBN1, FBP2, FBXL3, FECH, FGA, FGF10, FGF20, FGF5, FGFR1, FGFR3, FKBP1A, FLT1, FLT3LG, FOXO3, FURIN, FUT5, FXYD2, FYN, FZD10, GABRB1, GABRB2, GALK2, GALNT15, GALT, GAPDH, GART, GATA3, GBA3, GBP5, GCDH, GCLM, GJB6, GMDS, GNA13, GNAI1, GNAI3, GNAS, GNAT3, GNB3, GNB4, GNB5, GNG2, GNG3, GNG8, GNPTAB, GPC1, GPC6, GPD1L, GPI, GRB10, GRB2, GRB7, GREM2, GRHL1, GRIA1, GRIA2, GRIA4, GRIP1, GSK3A, GSTA1, GTF3C2, GUCA1A, GYPB, H2AC6, H2BC15, H4C4, H4C8, HACL1, HAND2, HDAC1, HDAC3, HDAC5, HIF1AN, HLA-DQA1, HLA-DQB1, HLA-DRA, HLA-DRB1, HLA-DRB3, HNF4G, HNRNPD, HNRNPK, HPD, HPGD, HRAS, HS6ST1, HS6ST2, HSD17B8, HSPA1A, HYAL4, IBSP, IDO2, IDUA, IFI16, IFITM1, IFITM2, IFITM3, IFNA2, IFNA8, IFNAR1, IFNB1, IFNG, IGF1R, IKBKG, IL12B, IL1B, IL2, IL2RG, IL4, IL6, IL6R, IL7, IL7R, INPPL1, IRF6, ITGA11, ITGA6, ITGB5, ITK, ITPR1, IVD, IVL, JAK2, KCNC2, KCND3, KCNS2, KDM1A, KIF5B, KLC1, KLF5, KLK2, KLKB1, KRAS, LAMA3, LAMC1, LAP3, LARS2, LDHD, LEF1, LGMN, LIN37, LMNA, LMNB2, LPA, LPCAT3, LPIN1, LPIN3, LZTS1, MAD2L2, MAML3, MAOA, MAP2K6, MAP3K12, MAPK1, MAPK10, MAPK12, MAPK14, MAPK3, MAPK7, MAPKAPK2, MAPKAPK5, MARCKS, MAT2A, MAVS, MAX, MCFD2, MCM2, MCM3, MCM4, MCM6, MCM8, MDM2, MERTK, MGAT3, MGLL, MPL, MPO, MT1G, MTMR1, MTMR4, MTTP, MUC1, MUC2, MUC7, MUCL1, MYBBP1A, MYC, MYF5, MYH3, MYL2, MYL3, MYL9, NACA, NARS1, NCALD, NCOR1, NCOR2, NDC80, NECTIN2, NECTIN3, NEIL2, NEU4, NF1, NFIB, NFIC, NFKBIA, NGEF, NHERF2, NLRX1, NODAL, NOTCH1, NPAS2, NR1I2, NR4A2, NRAS, NRBF2, NSMAF, NT5C1B, NTF3, NUP205, NUP35, NUP42, NUP54, NXF1, OGDH, OR10A2, OR2J2, PAK1, PAPPA2, PAPSS1, PC, PCCA, PCK2, PCNA, PDE1A, PDE3B, PDGFA, PDHB, PDIA5, PECAM1, PEX16, PF4, PFKP, PFN3, PGM3, PHB2, PHLPP1, PI4K2A, PI4K2B, PI4KA, PIGG, PIGT, PIK3C3, PIK3CA, PIK3CB, PIK3CD, PIK3R1, PIK3R2, PIK3R3, PIK3R4, PIP5K1A, PLA2G10, PLA2G1B, PLCB1, PLCD3, PLCD4, PLCG1, PLCH2, PLD6, PLG, PLK2, PLPP1, PLPP2, PML, PNMT, POGLUT1, POLD1, POLE3, POLR1D, POLR1H, POLR2A, POLR2F, POLR3C, POLR3F, POLR3G, POT1, PPARD, PPARGC1A, PPIB, PPP2R1B, PPP3CC, PPP3R1, PRKAA2, PRKACB, PRKACG, PRKAR1A, PRKAR2A, PRKAR2B, PRKCQ, PRKCZ, PRKN, PRSS2, PSMA4, PSMB10, PSMB4, PSMC1, PSMC2, PSMC4, PSMD11, PSMD12, PSMD13, PSMD2, PSMD5, PSMD9, PTGDR, PTGES, PTK2, PTPN6, PTPN7, PTPRM, PTPRU, PVR, RAB11FIP1, RAB5A, RAC1, RACK1, RAD51, RAF1, RALA, RANBP10, RAP1B, RAPGEF1, RAPGEF3, RARA, RARB, RB1, RB1CC1, RBBP4, RBCK1, RBL1, REL, RELA, REN, RFT1, RFX5, RGS14, RGS16, RGS19, RHEB, RHO, RIPK1, RIPK2, RPE, RPL10, RPL28, RPL29, RPN2, RPS15A, RPS6KB1, RRAS, RRM2B, RUNX2, S100A6, S1PR3, S1PR4, SAA1, SATB1, SCN7A, SCT, SDC1, SDC3, SEC61A1, SEH1L, SERPINA5, SERPINE1, SF3B5, SFTPA1, SHC1, SHC3, SHH, SLC18A1, SLC27A2, SLC28A2, SLC2A4, SLC35B4, SLC39A4, SLC40A1, SLC43A1, SLC44A5, SLC5A1, SLC5A6, SLC7A1, SLC7A9, SLCO1A2, SMARCA4, SNAP23, SNCA, SNRPF, SNU13, SOCS3, SOCS4, SOS1, SP1, SPIRE2, SPRY1, SPTBN1, SPTBN4, SRC, SRSF3, SRSF5, SRSF7, ST3GAL4, ST6GALNAC1, STAG2, STAT5B, STAT6, STIM1, STS, STX18, STX1B, STXBP1, SUCLG2, SULT1A3, SUPT4H1, SUPT6H, TAB3, TAF4B, TAP2, TAS1R3, TAS2R42, TBKBP1, TBXA2R, TCEA1, TCF20, TCF3, TEK, TERF2IP, TF, TFAP2A, TFDP1, TGFBR3, TIAM1, TK2, TLN1, TLX2, TMPRSS2, TNF, TNFRSF25, TNFSF9, TOMM22, TP53, TPM1, TRAT1, TRIM59, TRIP6, TUBB1, TUBB3, TUBGCP4, TXN2, TXNDC5, UBA52, UBA7, UBC, UBE2D1, UBE2D3, UBR5, UGGT1, UGT1A6, UGT2A2, UGT2A3, UMPS, UQCR11, UQCRC1, UQCRQ, UROC1, VAMP2, VCL, VEGFB, VIPR1, VIPR2, VPS28, XCR1, XK, YWHAE, YWHAG, YWHAH, YWHAQ, YY1, ZBTB7A, ZCCHC7, ZFAND5, ZNF154, ZP2, ZW10

Column: 41467_2024_48953_MOESM6_ESM.xlsx-Table_S3-5-Unnamed_19
Genes (716): ABCA1, ABCD1, ABCG2, ABL2, ACAA1, ACACA, ACADVL, ACHE, ACP5, ACSM2A, ACTA1, ACTB, ADA, ADCY1, ADCY2, ADCY3, ADCY4, ADCY5, ADCY7, ADCY8, ADCY9, ADH1B, ADIPOR1, ADRA1A, AFDN, AGRN, AGTR1, AGXT2, AHCY, AHR, AICDA, AKAP5, AKAP9, AKT1, AKT1S1, AKT2, AKT3, ALAS2, ALDH1L2, ALG10, ALOX15, AMPH, ANAPC1, AP1S3, AP2A1, APC, APOC3, APP, ARAF, AREG, ARF1, ARFGAP1, ARHGEF1, ARHGEF6, ARHGEF7, ARHGEF9, ARPC1A, ARPC5L, ARSA, ATF1, ATF2, ATF3, ATM, ATP10D, ATP5MF, ATP6V0D1, ATP6V1B1, ATP6V1B2, ATP6V1E2, ATP8A2, ATR, B4GALT1, B4GALT3, B4GALT5, BAK1, BAX, BCAR1, BCL2, BCL6, BID, BIRC2, BIRC5, BLK, BMAL1, BMP4, BMP5, BMP6, BOC, BORCS8-MEF2B, BRCA1, BRCA2, BTK, C4A, C8A, CABIN1, CALM1, CALM2, CALM3, CALML3, CALML5, CALML6, CAMK2A, CAPN10, CAPN7, CAPN8, CARS2, CASP8, CBLB, CBLC, CCL3L1, CCNB1, CCND1, CCNH, CD14, CD28, CD2BP2, CD3E, CD3G, CD40, CD69, CD81, CD82, CDC25C, CDC37, CDC42, CDH1, CDK1, CDK2, CDK5R1, CDK7, CDKN1B, CENPH, CEP41, CES1, CFL1, CHD9, CHMP7, CHPF, CHRM3, CHRM4, CHRNA1, CHST10, CHST11, CHST15, CITED2, CLDN17, CLDN18, CLDN2, CLDN5, CLIP1, CLTA, CMPK1, CNTN2, COL18A1, COL4A3, COL4A6, COL5A1, COL5A2, COL8A1, COL9A1, COL9A3, COMT, COP1, COX6A2, CREB1, CRIPTO, CRK, CRKL, CRY1, CSF1, CSNK1D, CSNK2B, CSTF1, CTH, CTSD, CXCL13, CXCL14, CXCL8, CXCR3, CYFIP1, CYFIP2, CYP17A1, CYP1A1, CYP1A2, CYP26B1, CYP3A4, CYP3A5, CYSLTR1, DAGLA, DAO, DAXX, DCLRE1C, DCP1A, DCP2, DDC, DEFB112, DEGS1, DGKA, DGKD, DKK1, DKK4, DLD, DLL1, DLL4, DNA2, DNAJB1, DOCK1, DOCK9, DOT1L, DPM2, DPYSL3, DROSHA, DYNC1H1, E2F1, ECHS1, EFNB1, EGFR, EIF3A, EIF4EBP1, EIF4G1, ELK1, ELOC, EPHA1, EPHA2, ERBB4, ERBIN, ERCC2, ERCC3, ERP29, EXOC4, EXOC7, EXOSC7, F13A1, F5, F9, FAF1, FAIM, FCGR2A, FEN1, FGD2, FGF10, FGF20, FGF23, FGF6, FGFR2, FGFR3, FILIP1, FOSL1, FOXO1, FOXO4, FUT4, FXYD2, FYN, GABRB1, GABRB3, GALNT15, GALT, GAPDH, GAS1, GAS2, GBP4, GCDH, GEMIN2, GFUS, GIPR, GJA8, GLA, GLP1R, GLS2, GNA14, GNAI2, GNAO1, GNAQ, GNAS, GNAT1, GNB2, GNB4, GNG2, GNG4, GNG5, GNG7, GNG8, GNGT1, GNGT2, GOSR1, GP6, GPC5, GPD1, GRB2, GRIK2, GSK3B, GSTA5, GSTP1, GTF2E1, GTF3C3, H2AC18, H2AZ1, H2BC5, H2BC9, H4C5, H4C9, HADHA, HARS1, HDAC1, HDAC2, HDAC3, HDAC6, HELZ2, HEPH, HLA-DPB1, HLA-DQB1, HLA-DQB2, HLA-DRA, HMOX2, HNF1A, HNMT, HNRNPC, HNRNPL, HPSE, HRAS, HS2ST1, HS6ST2, ID1, ID2, IFITM3, IFNA1, IFNA10, IFNA13, IFNA7, IFNAR2, IFNG, IFNK, IKBKB, IL12A, IL24, IL27RA, IL2RG, IL3RA, IL4, IL6ST, ILK, INS, IRF1, IRF7, IRS1, IRS2, ITCH, ITGA6, ITGA9, ITGAV, ITGB1, ITGB2, ITGB4, ITK, ITPR2, ITPR3, JAK1, JMJD7-PLA2G4B, JUNB, KAT2B, KCNAB1, KCNK3, KCNMB1, KCNQ1, KDR, KIF5A, KIR2DL5A, KITLG, KLRD1, KRAS, LAPTM4A, LAT, LCOR, LEF1, LMNA, LMNB2, LPCAT1, LPCAT3, LPL, LRP6, LRP8, LSM10, LTA, MAF, MAML2, MAP2K1, MAP2K6, MAP3K14, MAP3K20, MAP3K5, MAP3K7, MAPK1, MAPK11, MAPK12, MAPK6, MAPKAP1, MAPKAPK2, MAPKAPK3, MCM3, MCM5, MCM7, MDM2, MFN2, MMP15, MMP20, MSH6, MSTN, MT1E, MTMR4, MTR, MUC16, MUC2, MUTYH, MYD88, MYF6, MYH9, MYL1, MYL12B, MYL4, MYL9, NAPA, NCAPD2, NCF1, NCOR1, NCOR2, NDUFC2-KCTD14, NDUFS2, NECTIN1, NECTIN2, NEIL1, NEU3, NEUROG3, NF1, NFIX, NFKBIE, NKD1, NKX6-1, NMBR, NOD1, NODAL, NOS1, NOX1, NPAS2, NPHP4, NR2C1, NR2F2, NRAS, NSDHL, NT5C, NUP160, NUP188, NUP205, NUP35, NUP37, NUP42, NUP98, OAZ1, OBSCN, ONECUT3, OPTN, OR10A5, OR2K2, ORAI1, OTUD5, P2RX1, P4HA3, PAK1, PAK2, PARN, PCK1, PDCD1, PDE1C, PDE3A, PDGFB, PDHB, PDK2, PDPR, PDXK, PECR, PEMT, PERP, PEX3, PFKFB3, PFKP, PFN1, PGR, PHLPP1, PI4K2A, PIGS, PIK3C2G, PIK3CA, PIK3CB, PIK3CG, PIK3R1, PIK3R2, PIK3R3, PIP4K2A, PLA2G10, PLAT, PLCB2, PLCD3, PLCD4, PLCG1, PLCH2, PLD2, PLD5, PLD6, PNLIP, POLD2, POLR2A, POLR2B, POLR2H, POLR3D, POLR3E, POLR3F, POLR3G, POLR3H, POMP, POT1, PPARG, PPARGC1B, PPIA, PPID, PPP1R3A, PPP2R1B, PPP3CA, PREB, PRIM2, PRKAA2, PRKACA, PRKACB, PRKAR2A, PRKCG, PRKCH, PRKCQ, PRKG2, PROS1, PRPH2, PSEN1, PSMA3, PSMB10, PSMB11, PSMC3, PSMC5, PSMD10, PSMD12, PSMD13, PSMD14, PSMD6, PSMD7, PSMD9, PSMG2, PTGDS, PTGER2, PTK2, PTPN5, PTPN6, PTPRC, PTPRR, RAB11FIP2, RAB6A, RAC1, RAD52, RAF1, RALA, RALB, RAN, RAPGEF1, RAPGEF3, RARB, RASGRF2, RB1, RBCK1, RBP2, RDH5, RELA, RETSAT, RGS17, RGS18, RGS19, RICTOR, RILP, RIPK1, ROCK1, ROCK2, RPL13, RPL26L1, RPL27, RPL28, RPS27A, RPS6KA5, RRN3, RUVBL2, RXRG, S1PR3, SAR1B, SCGB1A1, SCIN, SCN5A, SDC2, SDC4, SEC61G, SEPHS1, SERPINE2, SERPING1, SF3B5, SF3B6, SFN, SHC1, SHC2, SHC4, SIK2, SKI, SKIC2, SKP1, SLC18A2, SLC25A20, SLC27A1, SLC27A5, SLC29A1, SLC2A4, SLC40A1, SLC43A2, SLC44A2, SLC46A1, SLC4A1, SLC7A10, SLC9A1, SLC9A7, SMS, SNAPC2, SNCA, SNRPE, SNRPG, SNW1, SOCS1, SOS1, SP100, SPCS1, SPTBN5, SRC, SRSF4, SSBP1, ST6GALNAC3, STAT5A, STAT5B, STRN, STX1A, STXBP4, SUCLA2, TAB2, TAB3, TAF6, TAF9, TANK, TAS1R2, TAS2R43, TBL1XR1, TBPL2, TECR, TERF2IP, TESK2, TGFBI, THRB, THTPA, TIMM50, TIMP3, TK2, TLN1, TMBIM6, TMEM126A, TMF1, TNF, TNFAIP3, TOLLIP, TOP2A, TP53, TPH1, TRAF6, TRB, TREX1, TST, TTF1, TUBA1A, TUBA3C, TUBAL3, TXLNA, TXNDC5, UBA7, UBB, UBE2D1, UBE2W, UBE2Z, UBE3A, UCP1, UGCG, UGP2, UGT1A6, UGT1A8, UGT2A2, UGT2A3, ULK3, USP1, VAMP2, VEGFD, VIPR1, VIPR2, WASF1, WNT8A, XRCC5, YES1, YWHAB, YWHAG, ZFYVE9, ZNF274, ZYX

Column: 41467_2024_48953_MOESM6_ESM.xlsx-Table_S3-5-Unnamed_20
Genes (683): AAAS, ABAT, ABCG1, ACAA1, ACADVL, ACHE, ACOX3, ACTB, ADAM17, ADCY1, ADCY3, ADCY4, ADCY5, ADCY6, ADCY7, ADCY8, ADCY9, ADH1A, AGPAT1, AGXT, AHCYL2, AHSP, AKAP5, AKAP6, AKT1, AKT2, AKT3, ALAS1, ALDH18A1, ALOX12B, ALOX5, ANAPC7, AP1S2, AP1S3, AP2A1, AP2A2, APOA1, APP, AQP1, ARAF, ARHGEF5, ARHGEF6, ARPC1A, ARPC5L, ARSB, ASAP2, ASB5, ASPA, ATF1, ATF2, ATF3, ATM, ATP1A4, ATP5F1A, ATP6AP2, ATP6V0C, ATP6V1A, ATP6V1B2, ATP8A1, ATR, AVP, AVPR1A, AWAT2, B4GALT2, B4GALT4, BACH2, BAX, BCAR1, BCAT2, BCL2, BCL2L11, BDH1, BID, BIRC2, BIRC3, BLK, BLM, BMAL1, BMP2, BMP4, BMPR1A, C3AR1, C4BPA, CA2, CA8, CABIN1, CALM1, CALM3, CALML6, CALR, CAMK2B, CAMK2D, CAMK4, CAMKK1, CAMLG, CAPN11, CAPNS1, CASP3, CASP8, CAVIN1, CBL, CBLB, CCL11, CCL4, CCND3, CCNE1, CCNG2, CCNH, CCNO, CCNT2, CD247, CD28, CD3D, CD40, CD40LG, CD86, CDA, CDC25B, CDH9, CDK1, CDK2, CDK4, CDK5R1, CDK6, CDKN1A, CDKN1B, CENPE, CER1, CERS1, CHMP5, CHRM1, CHRNA1, CHRNA4, CHST13, CHST14, CLDN1, CLDN17, CLDN3, CNDP1, CNDP2, CNGA3, CNOT9, COL20A1, COL3A1, COL4A3, COL4A6, COL5A1, COL6A1, COL6A3, COL9A3, COMT, COPS5, COX6A1, CREBBP, CRHR1, CRIPTO, CRK, CRKL, CSF3, CSPG4, CSPG5, CTH, CTNNB1, CTSZ, CXCL14, CXCL2, CXCL8, CYCS, CYP19A1, CYP1A1, CYP1A2, CYP27B1, CYP4F22, DAGLB, DBP, DCTN6, DDIT3, DDX5, DECR1, DGKA, DGKB, DGKH, DIABLO, DLC1, DLL4, DLX5, DNAH1, DNAJB6, DNAJC3, DOCK1, DPM1, DPM3, DPYSL2, DRD4, E2F1, ECHS1, ECI1, EFNB2, EGR2, EHHADH, EIF2B4, EIF3A, EIF4E, EIF4EBP1, ELK1, EP300, EPAS1, EPHA2, EPO, ERBB2, ERCC3, ERCC4, ESRRB, EWSR1, EXOSC1, EXOSC6, EXOSC8, F13B, F7, FADS2, FANCD2, FANCM, FASN, FBXL5, FCER2, FGD3, FGF21, FGF22, FGF23, FGFR2, FGFR4, FHIT, FLT1, FOXO1, FOXO3, FOXO4, FURIN, FUT7, GABPA, GABRB2, GALNT14, GEMIN4, GFUS, GJA9, GJC2, GLRA1, GLS, GNA12, GNA15, GNAS, GNAZ, GNB3, GNG11, GNG2, GNG3, GNG4, GNG7, GNGT2, GPAM, GPAT4, GPD1, GPRC5D, GRB2, GRIK3, GRIP1, GRK1, GSK3A, GSK3B, GSTA4, GTF2B, GTF2E2, GTF3C4, GUSB, GXYLT2, GYPA, H2AC14, H2AC7, H2BC12, H2BC17, H6PD, HCST, HDAC5, HGS, HHEX, HIF1A, HLA-DOB, HLA-DPB1, HLA-DQB1, HLA-DQB2, HLA-DRB1, HNF1A, HNRNPC, HPSE2, HRAS, HS2ST1, HS6ST3, HSD17B4, HSPA1A, HSPA1B, IARS1, ICAM1, ICOS, IFITM1, IFNA14, IFNA2, IFNA4, IFNA6, IFNG, IKBKB, IKBKG, IL12RB2, IL17F, IL21R, IL2RB, IL5, IL6, IL7, ILK, INHBA, INPPL1, INS, IRF7, IRF9, ITGA11, ITGA2B, ITGA6, ITGA7, ITGA8, ITGAM, ITGB1, ITPR1, ITPR2, ITSN1, JAK2, JDP2, KAT2B, KCNAB2, KCNMB2, KCNS3, KDR, KHSRP, KIF20A, KIF2B, KLB, KLC4, KLK2, KLK3, KNG1, KRAS, L1CAM, L2HGDH, LAMA2, LAMA3, LAMP2, LCAT, LCP2, LDHC, LDHD, LDLR, LEF1, LMNA, LMNB1, LRAT, LRP2, LRPAP1, LY96, LZTS1, MAD1L1, MAML1, MAML3, MAOA, MAOB, MAP2K6, MAP3K14, MAP3K7, MAP3K8, MAPK1, MAPK10, MAPK4, MAPK7, MAPKAPK3, MAT2B, MCM2, MCM3, MCM7, MCM8, MDH1, MDH2, MGST2, MICA, MMP21, MMRN1, MT1H, MTRR, MTTP, MYC, MYH6, MYL2, NAGS, NCOR2, NCS1, NDUFB10, NDUFS2, NECTIN4, NEDD4, NEUROD1, NF2, NFAT5, NFIC, NFKBIA, NFS1, NGFR, NHP2, NKD1, NKD2, NMRK1, NOTCH1, NPAS2, NRAS, NSD2, NTF4, NUMB, NUP205, NUP37, NUP58, NUP98, OAZ2, ONECUT1, OR1I1, OR3A3, OR6S1, ORAI1, PAK2, PAPOLA, PARD6A, PARD6B, PARS2, PARVG, PCNA, PDE1B, PDE7B, PFKFB1, PFKFB2, PFN1, PGAP1, PI4K2A, PI4K2B, PIGF, PIK3CA, PIK3CG, PIK3R1, PIK3R2, PIP4K2B, PKN1, PLA2G5, PLAU, PLBD1, PLCB2, PLCD4, PLD1, PLD2, PLD5, PLPP3, PLXNB3, PMVK, PNPLA3, POLE2, POLE4, POLR1C, POLR1E, POLR2B, POLR2C, POLR2G, POLR2K, POLR3E, POLR3H, PPARG, PPP2R5A, PPP3CB, PREB, PRIM1, PRIM2, PRKAA1, PRKACB, PRKACG, PRKAG2, PRKAR2B, PRKCB, PRKCD, PRKCH, PRKD1, PRKDC, PRKG1, PRKX, PROZ, PRSS1, PRSS2, PSEN2, PSMB1, PSMB10, PSMB11, PSMC1, PSMC2, PSMC3IP, PSMC5, PSMD11, PSMD12, PSMD13, PSMD14, PSMD3, PSMD7, PSMD9, PTF1A, PTGDR, PTGER3, PTH2, PTPN6, PTPRU, PVR, PXN, PYDC1, RAC1, RACGAP1, RAD1, RAD21, RAF1, RAPGEF1, RARG, RASAL1, RASGRP3, RB1, RBBP7, RELA, RETN, RGMB, RGS16, RGS18, RIPK1, ROCK2, RPA2, RPA4, RPL11, RPL12, RPL26, RPL27, RPL29, RPS6KC1, RRAS, RXRA, SAA1, SAE1, SCN3A, SCN4A, SCP2, SDS, SERPINE1, SERPINI1, SF3B3, SGK1, SH2B1, SH3D19, SHC1, SHC2, SHC3, SHC4, SIK3, SKAP2, SKIL, SLC27A2, SLC29A4, SLC2A4, SLC35B2, SLC39A7, SLC3A1, SLC3A2, SLC44A3, SLC5A2, SLC5A3, SLC7A2, SLC9A8, SLIT2, SMAD3, SMO, SMPD4, SMS, SNAP25, SNAPC3, SNRPB, SOCS1, SOCS2, SOS1, SP1, SP100, SPIRE1, SPTAN1, SRA1, SRC, SRP54, SRP72, SRSF3, SRSF5, SRSF6, ST3GAL1, ST3GAL4, STEAP3, STX12, STX17, STX1A, SUCLG2, TAB1, TAB2, TAF4B, TAF5, TAF7, TAGLN, TAP1, TARS2, TAS2R45, TBX21, TBXAS1, TCF3, TDP1, TEK, TFF1, TFF2, TFG, TFRC, TGOLN2, TGS1, THRA, TLN1, TLR6, TLX1, TLX2, TNC, TNNI3, TNNT1, TP53, TP63, TRA, TRAF6, TRIM24, TRIM25, TRRAP, TUBA1A, TUBA3C, TUBB1, TUBGCP5, TYRP1, UBC, UBE2D1, UBE2D2, UBE2D3, UBE2L6, UBE2S, UBE2W, UCP3, UGT1A10, UGT1A4, UGT1A5, UGT1A6, UGT2B11, UGT2B7, UGT8, ULK2, UMPS, UQCRC2, USP20, USP6NL, VAMP2, VCAN, VIM, VIP, VIPR1, VIPR2, WASF2, WNT6, YWHAB, YWHAE, YWHAQ, ZFYVE16, ZMYM2, ZP3

Column: 41467_2024_48953_MOESM6_ESM.xlsx-Table_S3-5-Unnamed_21
Genes (684): ABCA8, ABCB1, ABCC1, ABCG2, ACACA, ACACB, ACO2, ACOT4, ACOT7, ACSBG1, ACSM2B, ACTB, ADAM9, ADCY1, ADCY2, ADCY3, ADCY4, ADCY5, ADCY6, ADCY7, ADCY8, ADCY9, ADGRA2, ADGRG2, ADIPOQ, ADIPOR2, ADORA2B, ADRA1B, AGPAT1, AGPAT2, AGPS, AGRN, AHCYL2, AHR, AIRE, AKR1B1, AKR1B10, AKR1D1, AKT1, AKT2, AKT3, ALB, ALDH9A1, ALG10B, ALG9, ALOX12, ALOX5, AMD1, AMOTL2, ANAPC1, ANAPC2, AOX1, AP2A1, AP2S1, APOC2, AQP7, ARAF, ARHGAP1, ARHGAP35, ARHGEF5, ARHGEF7, ARSA, ASB6, ATF1, ATF2, ATM, ATP10D, ATP1A3, ATP5F1B, ATP5MF, ATP6V0A4, ATP6V0D1, ATP6V1A, ATP6V1D, ATP6V1G2, ATR, AURKA, AVPR1B, B4GALT1, B4GALT6, BAX, BCL2, BECN1, BGLAP, BIRC2, BIRC3, BIRC5, BMP2, BMPR1A, BORCS8-MEF2B, BRCA1, BTRC, C3AR1, C4BPA, C8G, CA7, CALM1, CALM2, CALML6, CAMK2D, CAMKK2, CAPN5, CASP6, CASP8, CASP9, CBL, CCL3, CCL7, CCN2, CCNB1, CCND1, CCND3, CCNH, CCNT1, CCR3, CD24, CD247, CD28, CD2BP2, CD3G, CD4, CD40LG, CD5, CD69, CD86, CD9, CDA, CDC26, CDH5, CDH8, CDK1, CDK4, CENPI, CENPQ, CERS2, CHMP6, CHRM2, CHRM3, CHST15, CHST3, CHST9, CISH, CKS1B, CLASP1, CLDN1, CLDN2, CLOCK, CLTC, CMAS, COL17A1, COL1A2, COL4A2, COL4A4, COL5A1, COL7A1, COPS2, CRAT, CRB3, CRK, CRKL, CSF2, CSF3, CSNK2B, CSPG4, CTBP1, CTDSP2, CTF1, CTNNB1, CTNND1, CXCL1, CXCL14, CXCL16, CYCS, CYP3A4, CYP3A7, CYP4F2, CYP7A1, DCP1B, DDOST, DEFB106A, DGCR8, DGKA, DGKG, DGKH, DLD, DLL1, DOCK1, DOCK2, DOCK6, DPM2, DPYSL4, DTX1, DTX4, EARS2, EBP, ECI1, EEA1, EGFR, EHHADH, EIF2B3, EIF2S3, ELK1, ELMO2, EP300, EPAS1, EPHA4, EPO, ERBB4, ERCC5, ESRRA, ETHE1, EXOC7, EXOSC5, EXOSC6, EXOSC7, EZH2, F2R, F8, FGA, FGF20, FGF22, FGF8, FGFR3, FOXA3, FOXO1, FOXO3, FOXO4, FTCD, FUT6, FYN, FZR1, GABRB1, GALNT16, GDF5, GDNF, GJC1, GLDC, GLRA2, GLS2, GNA13, GNAT3, GNG2, GNG3, GNG4, GNG5, GNG8, GNGT1, GNGT2, GOT2, GPAM, GPD2, GPI, GRB2, GRB7, GRIK1, GRIP2, GSK3A, GSK3B, GTF2A1, GTF2E1, GTF2IRD1, GTF3C5, GUCY2D, GXYLT1, GYS1, H2AB1, H2AC4, H2AC6, H2AX, H2BC11, H4C11, H4C6, HAND1, HBEGF, HBP1, HDAC1, HDAC6, HERC5, HLA-DOA, HLA-DQB2, HLA-DRA, HLA-DRB1, HLA-DRB4, HLA-DRB5, HMGCR, HNF4A, HNRNPF, HOXA7, HRAS, HS6ST1, HS6ST3, HSPA1A, HSPA1B, HSPB1, IARS1, ICOSLG, ID1, IFITM1, IFITM2, IFNA1, IFT88, IKBKB, IKBKG, IL12B, IL17RA, IL18R1, IL1A, IL4, IL6, INCENP, INHA, INPP1, INSR, IQGAP1, IRS1, ITGA11, ITGA2B, ITGB1, ITGB2, ITGB3, ITPR2, ITSN2, JAM2, JMJD7-PLA2G4B, KAT2B, KCNAB3, KCNMB3, KCNQ2, KIF2C, KLC3, KLK6, KLRC1, KLRD1, KRAS, LAMA5, LAMP1, LAMTOR3, LAT, LCP2, LDHB, LEP, LHB, LIMS1, LITAF, LPL, MAD2L1, MAFK, MAMLD1, MAOA, MAOB, MAP2K4, MAP2K6, MAP3K14, MAP3K7, MAP4K5, MAPK1, MAPK12, MAPK3, MAPK6, MAPK8, MAPK9, MAPKAPK2, MAT2A, MCM2, MCM3, MDM2, MET, MGAM, MGST3, MICB, MLYCD, MMP14, MMP24, MNAT1, MT-CO2, MT1X, MTMR2, MTMR4, MUC2, MUC4, MUS81, MVB12B, MYC, MYH11, MYL12B, MYL9, NAIP, NBN, NCAM1, NCF1, NCOR2, NDST3, NDUFS1, NDUFV3, NECTIN1, NEDD4, NELFCD, NET1, NEURL1B, NGEF, NIT2, NKD2, NOD1, NOD2, NOP56, NPPA, NQO1, NR4A1, NRAS, NRCAM, NRG4, NTN3, NUP160, NUP58, NUP85, OAZ3, OR2I1, OR6S1, OTC, OTUD5, PABPC1, PAK1, PAK2, PAPSS2, PCK1, PCNA, PDE1A, PDE6B, PDE6C, PDE7A, PDHB, PDK2, PECAM1, PEX5, PF4, PFKFB4, PI4K2A, PIAS4, PIGV, PIK3C2B, PIK3CA, PIK3CB, PIK3CD, PIK3CG, PIK3R2, PIK3R5, PIP5K1B, PKN1, PKP2, PLA2G12A, PLA2G1B, PLAT, PLCB1, PLCB3, PLCD4, PLCG1, PLD1, PLD2, PLXNB1, PLXND1, POLD3, POLE3, POLR2C, POLR2D, POLR2H, POLR2L, POLR3F, POLR3G, POLR3K, POM121, POT1, PPBP, PPIB, PPIH, PPM1A, PPP3CA, PPP3CC, PRDM4, PRIM1, PRIM2, PRKAA2, PRKACA, PRKACB, PRKACG, PRKAG3, PRKAR2A, PRKAR2B, PRKCA, PRKCE, PRKCG, PRKCQ, PRKD3, PRKDC, PRKX, PRL, PRPS2, PRSS1, PSMB10, PSMB11, PSMC3, PSMD10, PSMD11, PSMD12, PSMD14, PSMD3, PSMD7, PSMD8, PSMD9, PSMG3, PTEN, PTGER4, PTPN3, PTPN6, PTPRO, PVR, PYGB, RAB5C, RAD17, RAF1, RAG2, RALB, RAP1GAP, RAPGEF1, RAPGEF2, RARA, RARG, RASGRF1, RASGRF2, RASGRP2, RASGRP3, RB1, RBBP4, RBL1, RBPJ, RCHY1, RDH12, RELA, RELB, RFK, RGS14, RGS19, RND1, ROCK1, ROCK2, RORA, RPA3, RPL10, RPL15, RPL26L1, RPL29, RPL36A, RPS6KA1, RPS6KA4, RPS6KA5, RRM2B, RTKN, RUVBL1, RXRA, RXRB, S100A12, S1PR1, SAA1, SAA4, SAT1, SATB1, SC5D, SCAP, SEC23A, SEC24D, SEC61B, SELPLG, SERPINE1, SF3B4, SF3B6, SFI1, SFTPA1, SGPL1, SH2B3, SH3GL2, SHC1, SHC3, SIK1, SKI, SLC18A2, SLC1A2, SLC1A4, SLC25A10, SLC25A20, SLC25A6, SLC27A6, SLC2A2, SLC39A6, SLC44A1, SLC44A4, SLC5A1, SLC5A3, SLC5A5, SLC7A11, SLC9A9, SMARCD3, SNAP23, SNAPC4, SNRPF, SOCS1, SOS1, SPP1, SPTBN1, SRC, SRF, SRSF6, SRSF7, SRSF9, STRAP, STS, STX4, STXBP1, STXBP2, SUV39H2, SYCE2, TAB2, TAF1C, TAF6, TAF9, TAS2R46, TAX1BP3, TBL1XR1, TCIRG1, TERF2IP, TFAM, TFCP2, THPO, THY1, TMPRSS2, TNF, TNFAIP3, TNFRSF13B, TNNT2, TP53, TPH2, TRADD, TRIB3, TRIO, TRRAP, TSHR, TSLP, TUBA3C, TUBB6, TYMS, UBA52, UBE2D1, UBE2D2, UBE2D3, UBE2L3, UBE2M, UBE2T, UBOX5, UCP1, UGT1A10, UGT1A3, UGT1A5, UGT2A3, UGT2B10, UGT2B28, ULK1, UQCR10, UQCRC1, USP18, VAMP2, VAPA, VHL, VIPR1, WASF3, WEE1, WNT11, XPO1, XRCC6, YWHAG, YWHAH, YY1, ZFP36, ZFYVE9, ZNF318, ZNF394, ZYX
